Source: Rummagene, which extracts columns of genes from supplementary tables. Genes are given as human symbols even where the study used another organism, and not in the table's order.

Genes (73): WNT5A, ARAF, ERBB3, GAS6, FOSL1, TYR, PDGFB, NGF, RAF1, RELB, ETV1, FGFR1, CDH2, DUSP4, IGF1R, MC1R, CXCR4, EGFR, FOS, TGFB1, JUNB, PRKACA, FOXD3, DKK1, DUSP6, NFKB1, RELA, MAPK14, CCND1, CSPG4, MAPK8, LEF1, AXL, ZEB2, TGFBR2, ID3, JUN, TGFBR1, IGFBP3, NFKBIA, MITF, SPRY4, ROR1, IL6, SPRY2, FOSL2, SRC, SOX10, PAK1, AREG, IL1B, FN1, TWIST1, MTOR, CTNNB1, L1CAM, SERPINE1, MLANA, MYC, PDGFRB, CREB1, PTEN, NGFR, ITGB3, SNAI1, CDKN1A, NRG1, SNAI2, ZEB1, MET, TGFB2, TP53, NOTCH1
Column: pnas.2113535119.sd04.xlsx-Sheet1-Supplemental_Dataset_S4_Curated_List_of_Resistance_and_Sensitivity_Genes; pnas.2113535119.sd04.xlsx-Sheet1-Unnamed_2

Paper: PMC8944661
